Gene lists read by software from the paper's tables and supplementary files (Rummagene). Names were converted to human gene symbols, whatever the organism studied; row order is not kept.

Genes (6): IL18 IL6 JAK1 CD52 IL1B JAK2
Column: 13045_2024_Article_1621.nxml-Table_1-Target

Paper: PMC11542428
